Source: Rummagene, which extracts columns of genes from supplementary tables. Genes are given as human symbols even where the study used another organism, and not in the table's order.

Genes (9): MUC1, ALDH1A1, CD24, ITGB1, CD44, CD70, ABCG2, ITGA6, PROM1
Column: fonc-09-00820.nxml--BCSC_markers

Paper: PMC6722475
